Gene lists read by software from the paper's tables and supplementary files (Rummagene). Names were converted to human gene symbols, whatever the organism studied; row order is not kept.

Genes (140): ACLY ACTB ACTG1 ACTL6A ACTN4 ACTR3B ANAPC7 ARID1B ATG5 AURKA BAG6 BAZ1B BMI1 BRD4 CAAP1 CAD CBX3 CBX8 CCDC14 CDC45 CDC6 CDC7 CDK4 CDK6 CDKN1A CDKN2A CHD4 CHEK2 CREBBP CRTC2 CTLA4 DBN1 DCAF7 DEAF1 DHX9 DYRK1A EEF2 EIF1B EPB41 EPHA3 FAF2 FAM117B FASTKD4 FN1 FTSJ1 GADD45A GAPDH GMNN HAUS1 HLA-B HNRNPA2B1 HNRNPC HNRNPU HSP90AA1 HSP90AB1 HSPA4 HSPA8 HSPA9 HSPBAP1 IKBKE IQCB1 KDM6A KHDRBS1 KLF1 LGALS3BP LUC7L2 MAD2L1BP MAGI1 MAGI3 MAP3K1 MCC MCM10 MCM2 MCM5 MCM6 MCRS1 MED19 MEX3B MKRN3 MMRN1 MTR MYBL1 MYL12A NFIA NOP2 ORC4 ORC5 P4HB PBRM1 PPP2R5E PRKCA PRPF40A PTEN PTN PTPRS RAB3C RACGAP1 RBBP5 RELA RFWD3 RIN2 RUVBL1 RUVBL2 SCGB2A1 SERPINE1 SFN SGO2 SIAH1 SKIL SLC1A5 SLC4A1 SMAD4 SMARCA4 SMARCE1 SNRPA SNRPF SOX4 SUPT16H TBP TDP1 TDRD7 TJP1 TP53BP2 TRIM24 TRIM33 TUBA1A TUBA1C TUBB TUBB4B UBE2D3 UBE2I UBE4B UBR5 UBXN1 UCHL1 USP21 USP26 USP49 VHL ZEB1
Column: 13073_2021_920_MOESM4_ESM.xls-Supp_Table_S3-Network_protein
Caption: expressed genes common to all non-WNT MB (P < 0.05), namely SHH, Gp3 and Gp**4**  Additional file 4: Supplementary Table S3. Expression Data associated with Figure 1

Genes (29): AKAP6 ARID1B BRD4 CDH12 CDKN2A CREBBP DYRK1A FAM117B FBXO41 FUT9 KDM6A MAGI1 MAP3K1 NFIX NR6A1 PPP2R5E PTEN PTN RAB3C RAP1GDS1 SRGAP2 TJP1 TRIM33 TSPAN7 UBE2D3 UBR5 UCHL1 VSNL1 ZEB1
Column: 13073_2021_920_MOESM7_ESM.xlsx-Supplementary_Table_S4-CIS
Caption: MB, as are other genes that interact with these in our network (Additional file **7**)  Additional file 7: Supplementary Table S4. Summary of mutational status in human Medulloblastoma of key CIS genes identified in the mutagenesis screen,

Genes (10): AURKA CAD CDK4 CDK6 CHEK2 P4HB PTPRS SLC1A5 SNRPA TUBB
Column: 13073_2021_Article_920.nxml--Network_protein
Caption: mapped expression values to the functionally derived protein interaction network we have described previously [**1**]  Significantly over-expressed druggable network proteins and their associated CISs common to all non-WNT MBCDKN2AMAP3K1CDKN2A/ ZEB1PPP2R5EPTNCDKN2A/ TJP1/ MAP3K1

Paper: PMC8215804
